Source: Rummagene, which extracts columns of genes from supplementary tables. Genes are given as human symbols even where the study used another organism, and not in the table's order.

Genes (5): GLB1, LCTL, ING1, MYO16, FBXL22
Column: CRIG2018-8635698.nxml--Gene_name
Caption: them, we found 1, 2, and 6 functional variants which were all missense mutations (**Table 1**)  List of low frequency functional variants in the three linked ROH regionsGLB1MYO16ING1FBXL22LCTLc.2794G>Cc.2834G>Ac.488C>Tc.565G>A

Paper: PMC6276426
